Paper: PMC12512044
Source: Rummagene, which extracts columns of genes from supplementary tables. Genes are given as human symbols even where the study used another organism, and not in the table's order.

Column: fendo-16-1632691.nxml-Table_1-exposure
Genes (37): CPM, CFHR1, RNASE3, RTN4R, FGFR3, NID2, CPA4, COL6A1, PLA2G2A, CFHR4, COL18A1, NQO1, CTSH, HSPB1, IL7R, PPT1, GP1BA, BST1, CST5, NEGR1, LY9, DUT, CLEC4C, CHRDL2, CHL1, TGFB1, F13B, CRTAM, GSTA1, CFH, NOG, PAM, LAMC2, WFIKKN2, CD59, ENPP5, ADAM23

Column: fendo-16-1632691.nxml-Table_2-exposure
Genes (34): NEGR1, NID2, CRTAM, NOG, CPA4, F13B, CHL1, COL6A1, HSPB1, CHRDL2, WFIKKN2, RTN4R, ENPP5, RNASE3, CST5, CFHR4, COL18A1, LAMC2, PLA2G2A, GP1BA, FGFR3, CFHR1, PPT1, CD59, GSTA1, CPM, CTSH, DUT, NQO1, LY9, PAM, CFH, BST1, ADAM23

Column: fendo-16-1632691.nxml-Table_8-target
Genes (11): GDF5, NOG, BMP2, BMP4, SHH, BMP7, GDF6, BMP5, GDF7, BMP6, RSPO1

Column: Table2.xlsx-Sheet1-exposure
Genes (726): PRSS57, SIRPB1, PYY, OLFM2, CNTN2, ENTPD1, TNFRSF6B, FUT8, PTGDS, PATE4, CCDC126, CBLN1, TEPSIN, PSG3, OLFM1, FAH, QPCTL, GPNMB, PTGFRN, ENDOU, THSD1, RNPEP, TREM1, IL11RA, XCL1, ERAP2, TREM2, IL1R1, DYNLL2, TREML2, IL1R2, IL6ST, CLN5, MMP12, DPEP1, CFH, THBS2, ITIH2, SIGLEC6, ENPP7, SPON1, CSGALNACT2, LMNB1, APCS, PRDX6, WFIKKN2, EGF, IL5RA, ERLEC1, OBP2B, MANEA, DNAJC30, H6PD, RAB6B, F13B, APOL1, DLK1, PCBD1, FRZB, CASP3, CST4, TMEM190, MANBA, SCARF1, APOB, DPP7, ERAP1, ADIPOQ, COL18A1, IDUA, ADAM19, PDGFD, DKK3, KYAT3, CREB3L4, WFDC1, TIMP4, MANSC4, RTN4R, CA6, GNRH2, SPARCL1, MTHFS, PDE5A, ENTPD5, SPATA20, APOA1, GSTA1, SWAP70, BST1, PPT1, CALCOCO2, SIGLEC14, SEMA3C, PROK2, PNLIPRP2, ASPH, DUT, RMDN1, LRRC4C, PI3, CCN4, RNASE1, B3GLCT, PTPRU, SCUBE1, FBLN1, ERO1B, DLL1, IL18, THBS4, SIGLEC7, ADH7, MFGE8, RELT, PIP, PSMB1, CP, FETUB, FLT4, ADAM22, HP, KNG1, GP1BA, C4BPA, SFTPB, CTSB, ARHGAP1, GZMM, ST6GALNAC6, PGM1, CD59, NAGK, GHR, SPOCK2, CEL, CLEC4C, GSTO1, PDIA5, GRN, IL12RB2, SRL, SPOCK3, TIE1, CCL8, PIANP, IGFBP7, RSPO4, PPIE, GRAMD1C, ARFIP1, SERPINA4, SOD3, PPA1, NOG, TF, C1QTNF5, PRTN3, C1RL, SPINK5, CNP, CFHR1, HPSE, LRRC15, VIT, UNC5C, POGLUT3, TREML1, LRIG3, ADAM23, CRELD1, ENPP5, LILRB1, PCYOX1, SHMT1, ADH5, NEGR1, PSAP, PLEKHA7, MAPK13, RIDA, AHSG, GPX7, NELL1, FABP1, FAM171B, SECTM1, CRLF1, LGALS4, FCN2, RETN, GLRX2, EPHB6, UNC5D, GFRAL, MANSC1, PLXNC1, ST3GAL1, CST1, CD200R1, KIAA2013, TMEM132A, PEAR1, FMOD, CNTN5, AKR1C1, HDGF, CLEC1B, EVA1C, RNASE6, CTSF, RARRES1, IL1RN, CPB2, GFRA1, RGMB, CRYZ, CD55, CHST12, COL6A1, BCAN, MFAP2, ULBP3, BTNL8, FGL1, FCRL3, EPHB2, UCMA, ADA2, ECH1, PLAUR, GLO1, POSTN, GP5, IL7, NUDT9, MRC2, PRSS22, POMGNT2, CBR3, PDCD5, CAPG, IFNLR1, MAN2B2, NQO1, ISG15, EBI3, LGALS2, NID2, FGFBP3, QPCT, DCBLD2, IL18R1, CNTNAP2, EFEMP1, ACP6, PLA2G2A, BTD, PCSK1, ACE, SPON2, SVEP1, ST3GAL6, WARS1, FGF2, MMP8, PF4V1, LIPN, MCAM, PCOLCE, CBLN4, TNFAIP6, ITIH5, SELPLG, C5, MATN4, CHST9, VEGFC, REG1A, UGT1A6, BPI, APOBEC3G, CCL27, NLGN2, TNFRSF11A, VAV1, RECQL, CCL3L1, LRP12, FTCD, RNASE4, PSAPL1, HSD17B14, PRCP, CHL1, NCR1, APOA5, AKR1A1, CLMP, LRP11, IGF2R, NMB, IL17RA, ADAM12, IGDCC4, NTM, CD274, MGP, C1QL1, PCOLCE2, WFDC5, KLK10, MTRF1L, CYTL1, NCAM1, VSIR, PLG, ARSB, SCARF2, CD8A, PDGFRB, OAS1, CXCL11, ATP1B2, REG3G, MGAT2, NPW, CREG1, SERPINE2, DEFB104A, SERPINF2, SULT2A1, CXCL10, IFI16, LRRN1, MMP7, LPA, SIRPG, RET, FCGR2B, JAM3, CCL25, B4GALT1, OAF, IDO1, LRP8, CD300E, TCN2, DKK2, GSN, VWC2, CRISP2, LGALS9, MXRA7, DEFB1, SIRPA, RNASE3, CFHR4, CST5, HPX, QDPR, NCAM2, CST2, GALP, CCNH, SLITRK3, LRPAP1, FLRT3, UBASH3B, NT5C, MGAT4B, ADGRE2, CLPS, ICOSLG, B3GNT8, GPC5, CTSS, IL18RAP, TMEM132C, NEO1, KLK8, FAM151A, NRP2, CD48, IL23R, TGFB1, MAN1C1, OXT, NPTX1, ADAMTS13, PLAU, S100A4, GGH, APMAP, RPN1, RGMA, GNPTG, GSTM3, CCL5, MYORG, CCN2, CST3, CRTAM, COL15A1, CTSH, WFIKKN1, QSOX1, NAGPA, IL1RAP, SPINK6, UROS, OSCAR, PKDCC, TMEM132D, B3GALT6, EMILIN3, FCRL6, FAM3B, LAG3, IL12B, C3, ACP5, C9, CPA4, LILRA4, MAPKAPK2, SELL, ACP1, BPIFB1, SHBG, TFF1, CD7, NRP1, B3GAT3, CDH11, PCDH9, SEMA3E, CD300A, CA10, TIRAP, AGT, CPQ, ACHE, SPINT3, LGALS3BP, OSMR, IL27RA, CD14, MSMB, RFESD, LILRB5, ALCAM, PCSK9, UST, NAAA, CPB1, NTN4, ICAM1, GALNT16, POGLUT1, ANGPTL1, COLEC12, LANCL1, PREP, CLEC12A, RSPO3, CD300C, RRM2B, ANG, CTSD, TIMP2, HSPB1, LMAN2L, LILRA6, RARRES2, TMEM106B, GLTPD2, SERPINA3, CRHBP, CTSC, AMY1A, PLXNB2, NPTXR, CPXM1, LILRA3, PDIA3, ART3, PGLYRP2, NPPB, CSF1, CNTN1, FCGR3B, SEMA5A, CA8, PTN, CHIT1, FSTL1, C7, POFUT3, KLK13, PSG4, CCL4, FGFR3, IFNAR1, GAA, APOF, METTL24, INPP5B, KLK7, MPO, PXDN, PGLYRP1, TCN1, HDHD2, AKR7A2, CACNA2D3, PENK, TAPBPL, CCN5, CRISPLD2, LGMN, NTRK3, TEK, REG4, ART4, DKK1, ISLR2, SERPINA1, PZP, CPZ, POFUT1, GP6, CST6, PIGR, AKR1B1, CROT, SERPINF1, CPNE1, F10, LSAMP, FLRT2, NTNG1, FN1, CA1, CD177, LECT2, MMP1, FAM3D, IL17RB, LGALS3, SCG3, PPIL1, NUDT12, ESD, VEGFA, CST7, PRXL2A, ALPG, FCN1, CKM, SLAMF7, QSOX2, DNER, DSC2, NPNT, ROR1, CCL18, CFHR5, SPINK1, CLEC3B, GKN2, ALDH3A1, ADH4, CD5L, SMOC1, DSG2, IL16, KLRB1, GLCE, XXYLT1, LY9, CSF2RB, SELP, BOC, IL17RD, SIGLEC9, GDI2, KDR, PDCD1LG2, TXNDC15, CA13, IGLL1, CNDP1, PLA2R1, DEFA1, AOC1, PLAT, CHRDL2, IGFBP5, SFRP4, CCL4L1, PAM, TNFRSF10B, AMY2B, CLEC11A, SEMA4D, ICAM5, APOH, PTHLH, C1QTNF3, CTRB1, CLIC5, DPT, IL15RA, IL10RB, MBL2, PPID, BPNT2, CCL14, EPHA2, TPST2, S100A7, CRTAC1, PDLIM4, RBP4, ESAM, CNTN4, LILRA5, TNFRSF19, HS6ST1, CDON, CDCP1, CA3, CPM, SERPINA11, SEMA4C, CDNF, FKBP7, FCRL1, HPGDS, NMRAL1, CD33, ORM1, CCL15, AZU1, C1QC, SNCA, RNASE2, GPC1, KIAA1549L, CRP, BPIFA2, MANF, SEMA3G, IL36R, ECM1, FAM20A, ZG16B, GNMT, SMPD1, FCN3, LYVE1, MMP9, TIMP3, NFASC, SIGLEC12, LHB, MMP10, TGFBI, CYB5D2, HSP90B1, IL7R, LEAP2, LAMC2, COCH, FCRL4, CXCL6, FUT5, PLXNA1, F11, GFRA2, AFM, CNTFR, NTN1, HBZ, LILRB2, FUT3, SPINT2, HGFAC, SPINK2, F7, CCL23, ADM, GNLY, TYRO3, B4GALT6, VWA2, TPST1, B4GALT2, CXCL16, FCER2, ASIP, LCT, AP1G2, TYMP, CCL16, CBR1, IGFLR1, NQO2, EDAR, MAN1A2, SHANK3, ALPP, HIBCH, LBP, PEBP1, AFP, C1orf56, UXS1, GSTP1, ASPN, PTGR1, LEPR, HAVCR2, CFI, MIA

Column: Table3.csv--exposure
Genes (35): CTSH, HSPB1, NEGR1, CPA4, CFHR1, GP1BA, LAMC2, NOG, CPM, CFH, LY9, FGFR3, RTN4R, CHL1, WFIKKN2, BST1, CD59, DUT, PLA2G2A, GSTA1, CST5, PPT1, ADAM23, CHRDL2, COL18A1, F13B, IL7R, COL6A1, CFHR4, ENPP5, NID2, CRTAM, NQO1, PAM, RNASE3
